Paper: PMC4636226 (part 5 of 18)
Source: Rummagene, which extracts columns of genes from supplementary tables. Genes are given as human symbols even where the study used another organism, and not in the table's order.

Column: pone.0141171.s005.xls-results_0_01_AB_ENSG-CONAvBC_f
Caption: This file includes count-based expression data (matrix_counts) and the comparison matrix inputs for DESeq analysis and an overview of the results.(XLS)  Click here for additional data file
Genes (1775): AAGAB, AAK1, AAMP, AAR2, AARS1, AARSD1, ABCA7, ABCF2, ABCF3, ABCG1, ABHD17B, ABI3, ABL1, ABRACL, ACAA2, ACADM, ACAP3, ACAT1, ACBD3, ACIN1, ACO2, ACOT8, ACP5, ACSL5, ACSS1, ACTB, ACTL6A, ACTN4, ACTR10, ACTR2, ACTR3, ADA, ADISSP, ADNP2, ADPGK, ADPRS, ADSL, AEN, AFF4, AGK, AGTRAP, AHCTF1, AHCYL1, AHSA1, AIFM1, AK2, AKAP13, AKAP8, AKAP8L, AKR1A1, ALDH16A1, ALDH18A1, ALDH9A1, ALDOA, ALG1, ALG13, ALG3, ALG8, ANAPC11, ANKHD1, ANKMY1, ANKRD11, ANKRD12, ANKRD13D, ANKRD28, ANKRD44, ANO9, ANP32A, ANTKMT, ANXA2, ANXA4, ANXA5, ANXA6, AP1G1, AP1S1, AP1S2, AP2B1, AP2M1, AP2S1, APEH, APMAP, APOBEC3C, APOBEC3G, APOL1, APPL2, ARF3, ARFGAP1, ARHGAP5, ARHGEF1, ARHGEF18, ARHGEF7, ARID1B, ARID4B, ARID5A, ARIH1, ARL5A, ARL6IP4, ARL6IP5, ARL6IP6, ARL8B, ARLN, ARMC6, ARMC8, ARMH1, ARPC1B, ARPC2, ARPC3, ARPC4, ARPC5, ARRDC2, ASAH1, ASB6, ASB8, ASCC1, ASNSD1, ASXL1, ATF4, ATF7IP, ATF7IP2, ATG16L1, ATG16L2, ATG4D, ATG9A, ATIC, ATOSA, ATP2B1, ATP5F1A, ATP5F1B, ATP5F1C, ATP5F1D, ATP5MC1, ATP5MF, ATP5MK, ATP5PB, ATP5PD, ATP5PF, ATP6V0B, ATP6V0E1, ATP6V1D, ATPAF1, ATXN1L, ATXN7, ATXN7L3, B4GALT1, BABAM1, BACC1, BACH2, BAG1, BAG3, BAG5, BANF1, BATF, BAZ2A, BBX, BCAS2, BCL11B, BCL2L12, BCL2L13, BCL3, BCL9L, BCLAF1, BICDL1, BICRA, BID, BIRC3, BLTP1, BMAL1, BNIP3L, BPTF, BRD1, BRD10, BRD4, BRD9, BRK1, BROX, BRPF1, BRPF3, BRWD1, BSDC1, BSG, BST2, BTN3A2, BZW2, C16orf54, C18orf21, C19orf12, C19orf25, C1orf174, C1orf52, C22orf39, CACTIN, CACYBP, CALCOCO2, CALR, CAMK2D, CAMK4, CANX, CAP1, CAPG, CAPN1, CAPN7, CAPZA1, CAPZB, CARD16, CARD19, CARMIL2, CASK, CASP1, CASP4, CASP6, CAT, CBFB, CBLB, CBLL1, CBR1, CBX1, CBX4, CCAR1, CCDC137, CCDC57, CCDC59, CCDC85B, CCDC88C, CCDC90B, CCND2, CCNL1, CCNL2, CCNT1, CCNT2, CCR4, CCR7, CCT3, CCT5, CCT6A, CCT7, CD244, CD247, CD27, CD28, CD320, CD38, CD3D, CD47, CD5, CD53, CD6, CD63, CD79B, CD82, CD83, CDC14A, CDC26, CDC40, CDC42SE1, CDK12, CDK13, CDK16, CDK17, CDK2AP2, CDK4, CDK5RAP1, CDK9, CDKN1B, CDR2, CEBPZ, CELF1, CELF2, CEMIP2, CEP120, CEP350, CERS2, CFDP1, CFL1, CGRRF1, CHCHD1, CHCHD3, CHD1, CHD2, CHD3, CHERP, CHKB, CHMP2A, CHMP4A, CHMP5, CHP1, CHST12, CHST2, CHTF8, CHTOP, CIAO2A, CIRBP, CIRSR, CIZ1, CKS1B, CLASRP, CLIC3, CLIP1, CLK1, CLK3, CLK4, CLN3, CLN6, CLNS1A, CLP1, CLPP, CLPTM1L, CMSS1, CMTM3, CNDP2, CNN2, CNOT11, CNOT2, CNOT6L, CNPY3, CNST, CNTRL, COA3, COA4, COA8, COG1, COMMD4, COMMD8, COMT, COPA, COPB2, COPS6, COPZ1, COQ8A, CORO1A, CORO7, COTL1, COX5A, COX7A2L, CPSF3, CRBN, CREB1, CREB3, CREBBP, CREBRF, CREBZF, CRELD2, CREM, CRLF3, CRLS1, CRNKL1, CRTC2, CRTC3, CRY2, CRYBG1, CSGALNACT1, CSGALNACT2, CSK, CSNK1D, CSNK1G3, CSTB, CSTF1, CTBP1, CTC1, CTCF, CTDSPL2, CTNNB1, CTNNBL1, CTSC, CTSD, CTSS, CTSZ, CUEDC2, CUL2, CUL4A, CUL5, CWF19L1, CXXC5, CYB561A3, CYB5B, CYBA, CYC1, CYRIB, CYTH1, DAD1, DARS1, DBF4, DBI, DCAF11, DCAF13, DCAF16, DCAF5, DCAF7, DCPS, DCTN2, DCTN4, DCTN6, DCTPP1, DDB1, DDIT3, DDOST, DDX19B, DDX24, DDX3X, DDX47, DDX56, DDX6, DECR1, DEK, DENND4B, DENND6A, DENR, DERA, DGKA, DHRS3, DHX15, DHX30, DHX36, DHX8, DIABLO, DIS3, DIS3L2, DLG1, DLST, DMAC1, DMAP1, DMTF1, DNAJA2, DNAJB1, DNAJB14, DNAJB6, DNAJC1, DNAJC10, DNAJC8, DNASE2, DNMT3A, DNPH1, DNTTIP2, DOCK10, DOCK9, DOK2, DPH1, DPM1, DPM2, DPP3, DPP8, DPY30, DRAP1, DTX3, DTX3L, DTYMK, DUS3L, DUSP11, DUT, DYNC1I2, DYNC1LI2, DYNLL1, DYNLRB1, DYNLT1, DYRK1A, EAF2, EAPP, EBNA1BP2, ECH1, ECHDC1, ECHDC2, ECHS1, EDEM2, EFR3A, EFTUD2, EIF1, EIF1AD, EIF1B, EIF2AK3, EIF2S2, EIF3A, EIF3I, EIF4A1, EIF4EBP2, EIF5, EIF6, ELAVL1, ELF1, ELF2, ELMO1, ELOA, ELOF1, EMG1, EML4, ENO1, ENO3, EPC1, ERAP1, ERCC3, ERCC5, ERCC6L2, ERGIC1, ERN1, ERP44, ERVK3-1, ESYT1, ETF1, ETFA, EXOSC1, EXOSC2, EXOSC5, EXOSC9, EZH1, EZR, FAM133B, FAM177A1, FAM193A, FAM193B, FAM53C, FAM76B, FARSA, FARSB, FASTK, FASTKD5, FBRS, FBXL12, FBXL3, FBXO11, FBXO28, FBXO3, FBXO33, FBXO34, FBXO6, FBXW7, FCHO1, FCHSD1, FCHSD2, FCRL3, FDPS, FERMT3, FGD3, FGFR1OP2, FH, FHIP2B, FHIT, FIBP, FKBP1A, FKBP2, FKBP3, FLII, FLT3LG, FNBP4, FOSL2, FOXJ3, FOXK1, FOXO1, FOXP1, FRMD8, FRYL, FSAF1, FUBP1, FURIN, FYB1, FZR1, G3BP2, G6PC3, GABARAP, GABARAPL1, GADD45A, GADD45B, GALM, GALNT2, GANAB, GAPDH, GATD3, GBP1, GBP4, GCC1, GDI2, GEMIN4, GET3, GGCT, GHDC, GHITM, GIGYF2, GIMAP4, GLB1, GLIPR2, GLRX, GLRX3, GMEB2, GMPR2, GNAI2, GNAQ, GNB2, GNG5, GNPDA1, GNPTAB, GNS, GOLGA7, GOLGA8B, GOLT1B, GON4L, GOSR1, GOT2, GPATCH8, GPCPD1, GPI, GPN2, GPR132, GPR171, GPR18, GPR183, GPS2, GPX1, GRAMD1A, GRAP, GRAP2, GRHPR, GRK6, GRN, GSDMD, GSK3A, GSR, GSTO1, GSTP1, GTF2B, GTF3C2, GTF3C5, GTF3C6, GTPBP4, H2BC12, HADH, HADHB, HAUS1, HAUS2, HAUS3, HAX1, HBP1, HCLS1, HDAC10, HDAC7, HDDC2, HDGF, HDHD2, HEBP2, HECTD1, HENMT1, HERC3, HERC5, HEXB, HIF1A, HIGD1A, HIKESHI, HIP1R, HIPK1, HIVEP1, HLA-DRA, HM13, HMGN4, HMOX2, HNRNPA1L2, HNRNPA2B1, HNRNPA3, HNRNPH1, HNRNPL, HNRNPR, HPF1, HPRT1, HPS3, HPS4, HSBP1L1, HSD17B4, HSP90B1, HSPA13, HSPA9, HSPD1, HTATIP2, HUS1, IARS2, IBTK, ICAM2, ICMT, ICOS, IDH2, IDI1, IER3IP1, IFI35, IFI6, IFITM1, IFITM2, IFITM3, IFNGR1, IFRD1, IGFLR1, IKZF5, IL10RB, IL11RA, IL16, IL2RA, IL2RG, ILF3, ING3, ING5, INO80, INTS12, IP6K1, IP6K2, IQGAP1, IREB2, IRF2, IRF2BP2, IRF2BPL, IRF7, IRF9, IRS2, ISCA1, ISG15, ISG20, ISOC2, IST1, ITCH, ITGB1BP1, ITGB7, ITM2C, ITPKB, JADE1, JKAMP, JMJD1C, JMJD6, JOSD1, JPT1, JUND, KANSL2, KANSL3, KARS1, KAT6A, KAT7, KBTBD2, KCNQ1, KCTD2, KDELR1, KDM2A, KDM3A, KDM3B, KDM4C, KDM5A, KDM6A, KDM6B, KHDRBS1, KHNYN, KIAA0930, KIAA2013, KIF22, KIF5B, KLF12, KLF16, KLF3, KLHDC2, KLHDC3, KLHL24, KLHL28, KLRD1, KMT2E, KMT5A, KRAS, KRCC1, KRR1, KRTCAP2, LAG3, LAMP2, LAMTOR2, LAMTOR3, LAP3, LASP1, LAT, LCP1, LEMD3, LEPROTL1, LGALS8, LGALS9, LIME1, LIMK2, LMAN1, LMAN2, LMBR1L, LMO4, LPAR6, LPCAT1, LPIN1, LPXN, LRATD2, LRCH4, LRIG1, LRRC37B, LRRC41, LRRC61, LRRC8C, LSG1, LSM10, LSM8, LTBP3, LTO1, LTV1, LUC7L, LUC7L2, LUC7L3, LY6E, LYPD3, LYPLA1, LYPLA2, LYRM1, M6PR, MAD2L1BP, MADD, MAFK, MAGED2, MAML1, MAML2, MAN1A1, MAN2A2, MAN2C1, MAP2K1, MAP2K7, MAP3K1, MAP3K14, MAP3K3, MAP4K4, MAP7D1, MAPK1, MAPK1IP1L, MAPK8, MAPK8IP3, MAPKAPK3, MARCHF6, MARF1, MARK3, MAU2, MBD5, MBIP, MCM3, MCM4, MCTS1, MDH1, ME2, MEA1, MED13, MED13L, MED15, MED17, MED6, MEF2D, MEPCE, METTL16, METTL5, MFF, MFSD1, MGAT1, MGAT4A, MGAT5, MGST3, MIB2, MIDEAS, MIEF1, MIER1, MIS12, MLEC, MLLT10, MLLT3, MOAP1, MORC3, MPDU1, MPHOSPH10, MPHOSPH9, MPP7, MPPE1, MPRIP, MRM3, MRNIP, MRPL14, MRPL16, MRPL24, MRPL34, MRPL37, MRPL38, MRPL48, MRPL49, MRPL51, MRPL52, MRPS11, MRPS12, MRPS33, MRPS34, MRTFA, MSI2, MSL2, MSN, MSRB1, MTCH2, MTERF4, MTFP1, MTHFD1, MTMR3, MTMR6, MVP, MXI1, MYCBP, MYD88, MYL12A, MYL12B, MYL6, MYO15B, MYO9B, NAA16, NAA20, NAA38, NAA60, NABP2, NACC1, NADK, NAPA, NASP, NAXD, NCAPD2, NCKAP1L, NCOA3, NCOA5, NCOA7, NCOR2, NDE1, NDEL1, NDST2, NDUFA12, NDUFA13, NDUFA8, NDUFAF3, NDUFB10, NDUFB3, NDUFB5, NDUFB6, NDUFC2, NDUFS6, NDUFV2, NECAP1, NEDD8, NELFB, NFE2L2, NFKB1, NFRKB, NGDN, NHERF1, NIFK, NIPBL, NIPSNAP1, NISCH, NKAPD1, NLRC5, NLRP1, NMI, NMRAL1, NMT1, NNT, NOAZFP, NOL11, NOL4L, NOL6, NOP10, NOP58, NPAT, NPDC1, NPIPA1, NPIPB4, NPIPB5, NPTN, NR1D1, NR1D2, NR2C2, NR3C1, NR4A2, NRBF2, NRDC, NSRP1, NT5C3A, NTPCR, NUCB1, NUDC, NUDT2, NUDT5, NUFIP2, NUMA1, NUP153, NUP54, NUTF2, NXF1, OAS1, OAS2, OAS3, OAZ1, OAZ2, OFD1, OGA, OGDH, OGT, ORMDL2, OSBP, OSER1, OSTC, OSTF1, OSTM1, OTUD4, OTULIN, OTULINL, OXCT1, P2RY10, PA2G4, PACS2, PAFAH1B2, PAG1, PAICS, PAIP1, PAM16, PAN3, PAPOLA, PAPSS1, PARK7, PARP1, PARP4, PARP6, PARP9, PASK, PATZ1, PCF11, PCK2, PCMT1, PCNX1, PDCD10, PDCD2, PDCD4, PDE4B, PDE4D, PDE6D, PDE7A, PDHA1, PDIA4, PDIA6, PDLIM1, PDLIM2, PDP1, PDS5B, PEA15, PELI1, PER1, PFKFB3, PFKP, PFN1, PGAM1, PGD, PGGHG, PGLS, PGRMC2, PHB1, PHC1, PHC3, PHF10, PHF12, PHF2, PHF21A, PHF3, PHPT1, PHRF1, PIAS1, PIGH, PIK3AP1, PIK3CA, PIK3CD, PIK3IP1, PIK3R1, PIK3R5, PILRB, PIM1, PIM3, PIP4K2A, PIP4P1, PITPNA, PJA2, PKD1, PKM, PLA2G6, PLAA, PLAAT4, PLAC8, PLEK, PLEKHA1, PLEKHA2, PLEKHM2, PLGRKT, PLK3, PLPBP, PLSCR1, PMVK, PNKD, PNN, PNO1, PNPLA2, PNPLA8, POLR2E, POLR2G, POLR2L, POLR3E, PPA2, PPAN, PPARD, PPIA, PPIB, PPID, PPIG, PPM1A, PPM1B, PPM1G, PPP1CA, PPP1CB, PPP1R14B, PPP1R15B, PPP1R16B, PPP1R35, PPP2CB, PPP2R2A, PPP3CB, PPP3R1, PPP4C, PPP4R3A, PPP6R3, PRCP, PRDM1, PRDM2, PRDX1, PRDX3, PRDX4, PRDX5, PREB, PRELID1, PRF1, PRKAG2, PRKCQ, PRMT1, PRMT5, PRP4K, PRPF38B, PRPF39, PRPS2, PRPSAP1, PRR5, PRRC2C, PSENEN, PSMA5, PSMA7, PSMB10, PSMB6, PSMC4, PSMC5, PSMD1, PSMD12, PSMD13, PSMD14, PSMD2, PSMD4, PSMD8, PSME1, PSME2, PSMG2, PTAR1, PTCD3, PTEN, PTGER2, PTOV1, PTP4A1, PTP4A2, PTPA, PTPN18, PTPN9, PTPRCAP, PYCARD, PYROXD1, QDPR, QRICH1, R3HDM2, RAB10, RAB11FIP4, RAB14, RAB21, RAB27A, RAB29, RAB30, RAB37, RAB5A, RAB5B, RAB7A, RAB8B, RABGGTB, RAC2, RAE1, RAF1, RALB, RALGDS, RALY, RANBP2, RANBP3, RANBP9, RANGAP1, RAPGEF6, RASA2, RASGRP2, RASSF3, RAVER1, RB1, RB1CC1, RBBP6, RBBP7, RBCK1, RBM12, RBM22, RBM25, RBM27, RBM33, RBM34, RBM38, RBM39, RBM5, RBMX, RC3H2, RCE1, RCL1, RDH11, RECQL, REEP5, RELA, RER1, RERE, REST, REV1, REXO1, RFC1, RFC4, RFFL, RFNG, RFXANK, RGCC, RGS19, RGS3, RHOA, RHOT1, RHOT2, RIOK3, RIT1, RMP64, RNASEH1, RNASEH2B, RNASEK, RNF125, RNF126, RNF138, RNF149, RNF166, RNF167, RNF181, RNF187, RNF19A, RNF216, RNF25, RNF38, RNF4, RNF44, RNF6, RNMT, RNPEP, RO60, RORA, RPA1, RPA2, RPA3, RPAIN, RPF1, RPL7L1, RPN1, RPN2, RPP25L, RPS27L, RPS6KA1, RPS6KB1, RPUSD3, RRAS, RRM2, RRN3, RSBN1, RSF1, RSRC2, RTCB, RTF2, RTL8C, RTN3, RUNX1, RUVBL1, RUVBL2, RWDD4, RYK, S100A11, S1PR1, SAFB2, SAMHD1, SAMM50, SAMSN1, SAP30BP, SAR1A, SARAF, SART3, SATB1, SBDS, SBNO2, SC5D, SCAF11, SCAF4, SCAF8, SCAMP2, SCAMP4, SCP2, SDCBP, SDE2, SDF2L1, SDHAF3, SDHC, SDHD, SEC11A, SEC11C, SEC13, SEC14L2, SEC24B, SEC31A, SEC61A1, SEC62, SECISBP2, SECISBP2L, SELENOK, SELENOO, SELL, SELPLG, SEM1, SEPTIN1, SEPTIN2, SERINC1, SERINC5, SESN3, SETD1A, SETD1B, SETD2, SETD3, SETD5, SF1, SF3A1, SF3B1, SFI1, SFPQ, SFSWAP, SFT2D1, SFXN1, SGSH, SGSM2, SGTB, SH2D3A, SH3BGRL, SH3BGRL3, SH3GLB2, SHISA5, SHKBP1, SHMT2, SIAH2, SIK1, SIK3, SIKE1, SIN3A, SIN3B, SINHCAF, SIRT1, SIRT2, SIRT7, SIT1, SKA2, SKI, SLA2, SLAMF1, SLAMF6, SLAMF7, SLC12A6, SLC20A1, SLC25A11, SLC25A20, SLC25A28, SLC25A36, SLC25A37, SLC25A38, SLC25A45, SLC2A3, SLC35A4, SLC35B2, SLC38A10, SLC38A2, SLC39A1, SLC39A13, SLC39A3, SLC50A1, SLC5A6, SLC66A3, SLC71A2, SLC7A5, SLC7A6, SLU7, SLX9, SMAD4, SMAD7, SMARCB1, SMC3, SMCR8, SMG6, SMIM20, SMIM29, SMIM30, SMIM7, SMNDC1, SMPD4, SMS, SMYD5, SNAP23, SNAP47, SNAPIN, SND1, SNN, SNRK, SNRNP25, SNRNP35, SNRNP70, SNRPA1, SNRPN, SNW1, SNX15, SNX17, SNX3, SON, SORBS3, SP140, SP3, SPATA13, SPATS2L, SPCS1, SPCS2, SPEN, SPN, SPNS1, SPOCK2, SPPL2B, SPPL3, SPRYD3, SPTBN1, SPTLC2, SPTY2D1, SQOR, SRCAP, SREBF1, SREBF2, SREK1, SRF, SRI, SRM, SRP68, SRP9, SRRM1, SRRM2, SRSF11, SRSF2, SRSF3, SRSF6, SRSF7, SSU72, STAG1, STARD3NL, STAT1, STAT3, STAT4, STIM2, STIP1, STK10, STK16, STK24, STK4, STMN1, STOML2, STRADA, STRADB, STT3A, STX16, SUCLG1, SUN1, SUPT7L, SUPV3L1, SYNE1, SYNGR2, SYS1, TADA2B, TADA3, TAF12, TAF1D, TALDO1, TAMALIN, TARS1, TBC1D1, TBC1D10A, TBC1D10B, TBC1D15, TBCA, TCEA1, TCEAL8, TCERG1, TCF20, TCP11L2, TDG, TECPR1, TENT4B, TERF2IP, TESC, TEX264, TFAM, TFDP1, TFG, TFIP11, TGFBR2, TGIF1, TGIF2, THAP7, THOC7, THRA, THRAP3, THUMPD1, THUMPD3, TIAM1, TIGIT, TIMM10B, TIMM13, TIMM8B, TIMMDC1, TIPARP, TKFC, TLE4, TLK1, TLK2, TM2D2, TM2D3, TM7SF3, TMBIM6, TMC8, TMED3, TMED9, TMEM106C, TMEM126B, TMEM131L, TMEM138, TMEM160, TMEM208, TMEM218, TMEM230, TMEM245, TMEM250, TMEM258, TMOD3, TMSB4X, TMUB2, TMX1, TNFAIP3, TNFRSF10B, TNFRSF25, TNFSF10, TNIK, TNK2, TNRC18, TOE1, TOR1A, TOR1AIP1, TOR2A, TOR3A, TP53BP2, TPCN1, TPD52L2, TPM3, TPP1, TPST2, TRADD, TRAF1, TRAFD1, TRAPPC1, TRAPPC14, TRAPPC3, TRERF1, TRIM13, TRIM14, TRIM41, TRIM69, TRMO, TRMT1, TRMT10C, TRMT112, TRMU, TRPV2, TSC22D4, TSHZ1, TSLIG3C, TSPAN17, TSPAN31, TSPYL4, TSR3, TTC1, TTC3, TTC32, TUBGCP6, TUFM, TUG1, TUT4, TWF2, TXN, TXNDC12, TXNDC15, TXNDC17, TXNL1, TYMP, U2AF1L4, U2SURP, UBA3, UBAP1, UBE2A, UBE2D2, UBE2E1, UBE2H, UBE2J2, UBE2L3, UBE2L6, UBE2M, UBE2O, UBE2V2, UBE3A, UBL5, UBL7, UBQLN1, UBR7, UCHL5, UGP2, UHRF2, UNC45A, UNC93B1, UNK, UPF1, UQCR10, UQCRC1, UQCRC2, UQCRH, UROD, USB1, USF1, USF2, USO1, USP15, USP16, USP22, USP3, USP34, USP36, USP47, USP7, UTP23, UTRN, UVRAG, UXS1, VAMP1, VAMP2, VAMP5, VAMP8, VAPB, VASP, VDAC3, VEZF1, VIRMA, VKORC1, VMP1, VPS26C, VPS35L, VPS36, VPS37B, VTI1A, VTI1B, WAC, WARS1, WASHC3, WBP1, WBP11, WBP1L, WDR1, WDR20, WDR26, WDR33, WDR43, WDR48, WDR74, WDR77, WHAMM, WTAP, WWP1, XAB2, XRCC5, YARS1, YIF1A, YIF1B, YIPF1, YJU2, YJU2B, YLPM1, YPEL3, YPEL5, YTHDC1, YTHDF1, YTHDF3, YWHAB, YWHAH, YWHAQ, ZBED5, ZBTB10, ZBTB14, ZBTB17, ZBTB18, ZBTB25, ZBTB35, ZBTB7A, ZC3H12A, ZC3H12D, ZC3H7A, ZCCHC17, ZCCHC2, ZCRB1, ZEB1, ZFAND2A, ZFP91, ZFR, ZFX, ZMAT5, ZMIZ2, ZMYM2, ZNF101, ZNF160, ZNF195, ZNF207, ZNF217, ZNF24, ZNF263, ZNF264, ZNF274, ZNF276, ZNF3, ZNF316, ZNF317, ZNF331, ZNF362, ZNF394, ZNF395, ZNF414, ZNF506, ZNF507, ZNF524, ZNF548, ZNF622, ZNF644, ZNF664, ZNF687, ZNF76, ZNF787, ZNF800, ZNF830, ZNFX1, ZRANB1, ZSCAN18, ZSCAN25, ZXDC, ZZEF1

Column: pone.0141171.s005.xls-results_0_01_AB_ENSG-CONvT0
Caption: This file includes count-based expression data (matrix_counts) and the comparison matrix inputs for DESeq analysis and an overview of the results.(XLS)  Click here for additional data file
Genes (63): AKNA, ANAPC2, ANO9, ANXA2, AP5Z1, ARFGAP1, ATG9A, ATP13A1, CCNL2, CD320, CDK6, DCAF8, DGKD, DHX38, DIP2A, EDC4, EGLN2, FASN, FBRSL1, FLYWCH1, GTF3C1, HERC1, HIP1R, IFI27, IL2RA, IRAG2, IVNS1ABP, LEMD2, LMF2, MAPK8IP3, MDFIC, MYO15B, NDUFA11, NFKB2, NLRP1, OAS3, PCNX3, PNRC2, POLG, RASGRP2, RBM5, RHOT2, RNF44, SCAF1, SELENOO, SEPTIN1, SERPINB6, SGSM2, SLC35D2, SLC40A1, SNRNP70, SPPL2B, TELO2, TMEM259, TRABD, TRMU, TYK2, TYMP, USP11, ZBTB17, ZC3H12D, ZC3H18, ZFYVE27

Column: pone.0141171.s005.xls-results_0_01_AB_ENSG-CONvA
Caption: This file includes count-based expression data (matrix_counts) and the comparison matrix inputs for DESeq analysis and an overview of the results.(XLS)  Click here for additional data file
Genes (275): ABCA2, ABCA7, ABCG1, ABI3, ADGRG1, ADNP2, ANKZF1, ANO9, AOAH, AP1G2, APP, ARGLU1, ARHGEF3, ARK2N, ATG16L2, B4GALT1, BCAS2, BNIP3L, BST2, BTG2, BTN3A1, CAPN10, CAPN2, CASP1, CD38, CD46, CD5, CDC16, CDK5RAP3, CHMP5, CHST12, CKAP4, CMPK2, CMTR1, COP1, CPNE1, CREBZF, CRLF3, CRY2, CSGALNACT1, CX3CR1, CYP4V2, DDX1, DDX17, DDX60, DDX60L, DGLUCY, DPH7, DTX3L, DUSP11, EID2, EIF2AK2, EIF3L, EML2, EPSTI1, EVI2A, EZR, FAM111A, FAM177A1, FAM193B, FBXO44, FCHSD1, FCRL3, FGR, FOXO1, FRAT1, FTH1, GALT, GBA2, GPR132, GPR18, GPR183, GRWD1, GSDMD, GTPBP2, HELZ2, HERC5, HERC6, HEXD, HSPA13, IFI16, IFI27, IFI35, IFI44, IFI44L, IFI6, IFIH1, IFIT1, IFIT3, IFITM1, IFNGR1, IKBKB, IL11RA, INPPL1, IRF2BP1, IRF3, IRF7, IRS2, ISCA1, ISG15, ITGAL, ITGB7, JOSD1, JUND, KCNQ1, KCTD5, KDM6B, KLF16, KLRD1, LAG3, LAMP3, LAMTOR3, LAP3, LAPTM4A, LEPROTL1, LGALS3BP, LGALS9, LITAF, LLGL2, LMF2, LUC7L, LUC7L3, LY6E, LYPD3, LZTR1, MAPKAPK3, MAX, MEPCE, METTL16, METTL21A, METTL3, MIIP, MIMS2, MOV10, MPP7, MRNIP, MRPS10, MSL3, MX1, MX2, MXI1, MYO15B, NAMPT, NBEAL2, NFE2L2, NIT2, NPDC1, NPRL2, NR1D2, NSMCE4A, NT5C3A, OAS1, OAS2, OAS3, ODF2L, OFD1, OGT, ORMDL1, PAN2, PARP12, PARP9, PARVG, PATL2, PDCD4, PGGHG, PGRMC2, PHF11, PHYKPL, PIK3R1, PLCB2, PLSCR1, PML, PNISR, PNPLA8, PPM1B, PPP1CB, PPP1R8, PRF1, PRR5L, PSME2, PTGES2, PTPN22, RAB21, RASSF2, RBCK1, RBM38, REC8, RGCC, RGS3, RHOH, RHOT1, RIGI, RNF138, RNF213, RNF31, RPL4, RPL9, RPS3A, RPS6, RSL1D1, RSRP1, S1PR1, S1PR4, SAMD3, SAMD9L, SAMSN1, SARAF, SDCBP, SEC14L2, SELENOK, SEPTIN1, SERP1, SERPINB6, SFI1, SGSM2, SH3BP2, SHFL, SLAMF7, SLC12A9, SLC2A3, SLC41A3, SNRNP70, SP100, SP110, SPOCK2, SPON2, SPPL2B, STAT1, STAT2, STRADB, SVIP, SYAP1, SYPL1, SYS1, SYTL1, TARBP1, TCIRG1, TFIP11, TGFBR2, TGIF2, TMEM175, TNK2, TOMM7, TPRG1L, TPST2, TRANK1, TREX1, TRIM22, TRIM25, TSPAN18, TSPAN32, TTC38, TYK2, UBA3, UBA7, UBE2B, UBE2H, UBE2L6, UBXN11, ULK3, UNC93B1, USP18, VAMP1, VPS29, WDR82, XAF1, YPEL5, ZAP70, ZBP1, ZBTB18, ZMIZ2, ZNF395, ZNF830, ZRANB2, ZSCAN25

Column: pone.0141171.s005.xls-results_0_01_AB_ENSG-CONvB
Caption: This file includes count-based expression data (matrix_counts) and the comparison matrix inputs for DESeq analysis and an overview of the results.(XLS)  Click here for additional data file
Genes (1498): AAGAB, AAK1, AARSD1, ABCA7, ABCF3, ABCG1, ABI3, ABTB1, ACAA2, ACADM, ACAP3, ACAT1, ACIN1, ACO2, ACSL3, ACSL5, ACTB, ACTN1, ACTN4, ACTR2, ACTR3, ADA, ADAP1, ADGRG1, ADNP, ADNP2, ADPRS, AFF4, AGK, AGTRAP, AHCTF1, AHCY, AIFM1, AK2, AKAP13, AKAP8, AKNA, AKR1A1, ALDH18A1, ALDOA, ALG1, ALG8, ANAPC11, ANAPC2, ANKHD1, ANKMY1, ANKRD11, ANKRD12, ANKRD13D, ANKRD44, ANO9, ANP32E, ANXA2, ANXA4, ANXA5, ANXA6, AOAH, AP1G1, AP1S1, AP2B1, AP2M1, AP2S1, AP5M1, AP5Z1, APBB1, APMAP, APOBEC3C, APOBEC3G, APOL1, ARF3, ARFGAP1, ARHGEF1, ARHGEF18, ARHGEF7, ARID1B, ARID4B, ARID5A, ARIH1, ARL5A, ARL6IP5, ARL6IP6, ARMH1, ARPC1B, ARPC2, ARPC3, ARPC4, ARPC5, ARRDC2, ASAH1, ASB1, ASB6, ASB8, ASXL1, ATG16L1, ATG16L2, ATG4D, ATG9A, ATOSA, ATP2B1, ATP2B4, ATP5F1B, ATP5F1C, ATP5F1E, ATP5MC3, ATP5MK, ATP5PB, ATP5PD, ATP5PF, ATP6V0E1, ATP6V1D, ATPAF1, ATXN1L, ATXN7, B2M, B4GALT1, BACH2, BAG1, BAG3, BANF1, BATF, BAZ2A, BBX, BCL11B, BCL2L1, BCL2L13, BCL3, BCL9L, BCLAF1, BEX4, BICRA, BID, BLVRA, BMAL1, BNIP3L, BPTF, BRD1, BRD4, BRD9, BRK1, BROX, BRPF1, BRPF3, BRWD1, BSDC1, BSG, BST2, C12orf75, C16orf54, C1orf52, CACTIN, CACYBP, CALR, CAMK2D, CAMK4, CANX, CAP1, CAPN1, CAPN2, CAPNS1, CAPZB, CARD16, CARD19, CARMIL2, CASP1, CASP4, CASP7, CBFB, CCAR1, CCDC137, CCDC167, CCDC28A, CCDC57, CCDC71, CCDC85B, CCDC88C, CCDC90B, CCNL1, CCNL2, CCNT1, CCNT2, CCR4, CCR7, CCT5, CCT6A, CCT7, CD244, CD28, CD320, CD38, CD5, CD53, CD55, CD63, CD79B, CDC42EP3, CDC42SE1, CDK10, CDK11A, CDK12, CDK13, CDK16, CDK17, CDK2AP1, CDK2AP2, CDK5RAP1, CDK9, CDKN1B, CDKN1C, CDR2, CEBPZ, CELF1, CELF2, CEMIP2, CENPT, CERK, CFAP410, CFDP1, CFL1, CHCHD3, CHD1, CHD2, CHD3, CHD8, CHERP, CHKB, CHMP2A, CHMP4A, CHMP4B, CHMP5, CHORDC1, CHP1, CHST12, CHST2, CHTOP, CIAO2A, CIRSR, CKS1B, CLASRP, CLIC3, CLK1, CLK3, CLK4, CLN3, CLN6, CLPTM1L, CLSTN3, CMPK2, CMSS1, CMTM3, CNDP2, CNOT6L, CNST, CNTRL, COG1, COMMD8, COMT, COP1, COPB2, COPS6, COPZ1, COQ8A, CORO1A, CORO7, COTL1, COX5A, CPSF1, CREBBP, CREBZF, CRELD2, CREM, CRKL, CRLF3, CRNKL1, CRTC2, CRY2, CRYBG1, CSGALNACT2, CSNK1D, CSRP1, CSTB, CTC1, CTDSPL2, CTNNB1, CTNNBL1, CTSC, CTSD, CTSH, CTSZ, CUEDC2, CUL2, CUL3, CUL5, CWF19L1, CXCR4, CYB5R4, CYC1, CYRIB, CYTH1, DAD1, DBF4, DBI, DCAF15, DCAF16, DCAF8, DCPS, DCTN4, DCTN6, DCTPP1, DDOST, DDX24, DDX27, DDX3X, DDX56, DDX6, DDX60, DECR1, DEK, DENND4B, DENND6A, DENR, DERA, DGCR2, DGKA, DGKD, DHRS3, DHX15, DHX30, DHX36, DHX38, DHX40, DHX8, DHX9, DIABLO, DIP2A, DIS3, DIS3L2, DLG1, DLST, DMAP1, DMTF1, DNAJA2, DNAJB11, DNAJB14, DNAJB2, DNAJC1, DNAJC10, DNAJC2, DNASE2, DNMT3A, DNPH1, DOCK10, DOCK9, DOK2, DPH1, DPM2, DPP3, DPP8, DRAP1, DTX3L, DTYMK, DUS3L, DUSP11, DUSP23, DUT, DYNC1LI2, DYNLL1, DYNLRB1, EAF2, EBNA1BP2, ECH1, ECHS1, EDC4, EEIG1, EGLN1, EGLN2, EIF1AX, EIF1B, EIF2AK2, EIF2AK3, EIF2B5, EIF3I, EIF4A1, EIF5, ELF4, ELK4, ELMO1, EML4, ENO1, ENO3, ENTPD4, EPC1, EPSTI1, ERAP1, ERCC3, ERCC5, ERCC6L2, ERP44, ERVK3-1, ETF1, ETFA, EXOSC2, EZH1, EZR, FABP5, FAM120A, FAM133B, FAM168B, FAM177A1, FAM193A, FAM193B, FAM76B, FANCA, FASN, FASTK, FBRSL1, FBXL3, FBXL8, FBXO11, FBXO3, FBXO34, FBXO6, FCER1G, FCGR3A, FCHO1, FCHSD1, FCHSD2, FCRL3, FDPS, FERMT3, FGD3, FGR, FH, FHIP1B, FHIP2B, FHIT, FIBP, FKBP1A, FKBP3, FLT3LG, FLYWCH1, FNBP4, FOXJ3, FOXK1, FOXO1, FOXP1, FRYL, FSAF1, FUBP1, FYB1, FZR1, G3BP2, GABARAPL1, GADD45A, GALM, GALNT2, GAPDH, GBP1, GBP4, GDI2, GET3, GGA3, GGCT, GHITM, GIGYF2, GLB1, GLIPR2, GLRX3, GMEB2, GMFG, GMPR2, GMPS, GNAI2, GNAQ, GNB2, GNG2, GNG5, GNL3, GNLY, GNPTAB, GNS, GOLGA8B, GOLT1B, GON4L, GOSR1, GOT2, GPATCH8, GPCPD1, GPI, GPN2, GPR132, GPR18, GPR183, GPS2, GRAMD1A, GRAP, GRAP2, GRN, GRWD1, GSDMD, GSK3A, GSPT1, GSR, GSTO1, GSTP1, GTF3C2, GTF3C6, GTPBP4, GZMA, GZMB, GZMH, H2AZ1, H2BC12, HACD4, HAUS1, HBP1, HCLS1, HDAC10, HDDC2, HDGF, HDLBP, HEBP2, HECTD1, HELZ2, HENMT1, HERC1, HERC3, HERC5, HERC6, HEXB, HGS, HIF1A, HIGD1A, HIKESHI, HIP1R, HIPK1, HIVEP1, HM13, HMGN4, HMOX1, HNRNPA1L2, HNRNPA2B1, HNRNPA3, HNRNPH1, HNRNPR, HPRT1, HPS3, HPS4, HSP90B1, HSPA9, HTATIP2, HUS1, IBTK, ICMT, IDH2, IDI1, IER3IP1, IFI16, IFI27, IFI27L2, IFI35, IFI44, IFI44L, IFI6, IFIH1, IFIT1, IFIT3, IFIT5, IFITM1, IFITM2, IFITM3, IFNGR1, IFRD1, IFT25, IKZF5, IL11RA, IL12RB1, IL16, IL17RA, IL2RG, IL32, IL4R, IL6ST, ILF3, ING3, ING5, IP6K1, IP6K2, IQGAP1, IQSEC1, IREB2, IRF2, IRF2BP2, IRF7, IRF9, IRS2, ISCA1, ISG15, ISG20, ISOC2, IST1, ITCH, ITGAL, ITGB2, ITGB7, ITM2C, ITPA, ITPKB, JCHAIN, JMJD1C, JMJD6, JOSD1, JPT1, JUND, KANSL2, KANSL3, KARS1, KAT5, KAT6A, KBTBD2, KCNQ1, KCTD2, KCTD5, KDELR1, KDELR2, KDM2A, KDM3A, KDM3B, KDM6A, KDM6B, KHNYN, KIAA0930, KIAA2013, KIF21B, KLF16, KLF3, KLF6, KLHDC2, KLHL24, KLHL36, KLRD1, KLRG1, KMT2D, KMT2E, KRAS, KRR1, KRTCAP2, LAG3, LAMP3, LAMTOR2, LAMTOR3, LAP3, LASP1, LAT, LCP1, LEPROTL1, LGALS1, LGALS3, LGALS3BP, LGALS9, LIME1, LIMK2, LIMS1, LMAN1, LMAN2, LMBR1L, LPCAT1, LPIN1, LPXN, LRCH4, LRRC37B, LSG1, LSM10, LSM8, LTBP3, LTO1, LTV1, LUC7L, LUC7L2, LUC7L3, LY6E, LYPD3, LYPLA1, LYPLA2, LYRM1, M6PR, MADD, MAFK, MAML1, MAML2, MAN1A1, MAN2A2, MAN2C1, MAP2K7, MAP3K14, MAP3K3, MAP4K4, MAPK8, MAPK8IP3, MAPK9, MAPKAPK3, MARCHF6, MARF1, MAU2, MAX, MBD5, MBIP, MCM4, MCTS1, MDH1, ME2, MEA1, MED13L, MED15, MED17, MED28, MED6, MEF2D, MEPCE, METTL16, METTL21A, MFSD1, MGAT4A, MGAT5, MIB2, MIDEAS, MIS12, MLEC, MLLT3, MLXIP, MON1B, MORC3, MPDU1, MPHOSPH10, MPHOSPH9, MPP7, MPRIP, MRNIP, MRPL14, MRPL24, MRPL38, MRPL51, MRPS11, MS4A7, MSI2, MSN, MSRB1, MT2A, MTCH2, MTERF4, MTFP1, MTHFD1, MTMR3, MTMR6, MUTYH, MX1, MX2, MXI1, MYCBP, MYD88, MYL12A, MYL12B, MYL6, MYL6B, MYO15B, MYO1F, MYO1G, MZB1, NAA16, NAA38, NABP2, NACC1, NADK, NAXD, NCAPD2, NCKAP1L, NCOA3, NCOA5, NDEL1, NDST2, NDUFA11, NDUFA12, NDUFA8, NDUFAF3, NDUFB10, NDUFB3, NDUFB5, NDUFB6, NDUFS6, NECAP1, NEDD8, NELFA, NEMF, NFE2L2, NFKB1, NFKB2, NFRKB, NFX1, NGDN, NHERF1, NIPBL, NISCH, NLRC5, NLRP1, NMI, NNT, NOAZFP, NOL11, NOL4L, NOL6, NOL8, NOP10, NOP2, NOP58, NPDC1, NPIPB4, NPIPB5, NQO2, NR1D2, NR1H2, NR2C2, NR3C1, NR4A2, NRDC, NT5C3A, NTPCR, NUCB1, NUDT16L1, NUDT5, NUFIP2, NUMA1, NUP153, NUP54, NUTF2, NXF1, OAS1, OAS2, OAS3, OASL, OAZ1, OFD1, OGA, OGDH, OGT, OPTN, OS9, OSBP, OSER1, OSTC, OSTF1, OSTM1, OTUD4, OXCT1, OXNAD1, P4HB, P4HTM, PA2G4, PAG1, PAICS, PAM16, PAN3, PAPSS1, PARK7, PARP1, PARP12, PARP4, PARP6, PARP9, PASK, PATZ1, PCED1A, PCF11, PCIF1, PCK2, PCMT1, PCNA, PCNX1, PCNX3, PDAP1, PDCD10, PDCD2, PDCD4, PDCD5, PDE4D, PDE6D, PDE7A, PDIA3, PDIA4, PDIA6, PDLIM2, PDP1, PDS5B, PEA15, PER1, PFKFB3, PFKP, PFN1, PGAM1, PGD, PGGHG, PGLS, PGRMC2, PHB1, PHC1, PHC3, PHF10, PHF12, PHF2, PHF3, PHPT1, PHRF1, PIAS1, PIGG, PIK3AP1, PIK3CA, PIK3CD, PIK3IP1, PIK3R1, PILRB, PIP4K2A, PIP4P1, PIP5K1A, PITPNA, PKD1, PKM, PLA2G6, PLAAT4, PLCD1, PLCG1, PLEK, PLEKHA2, PLEKHJ1, PLGRKT, PLK3, PLSCR1, PMVK, PNKD, PNN, PNPLA2, PNPLA8, POC1B, POLR2G, POLR3E, POLRMT, PPA1, PPAN, PPARD, PPIA, PPIB, PPID, PPIG, PPM1A, PPM1B, PPM1G, PPP1CA, PPP1CB, PPP1CC, PPP1R14B, PPP1R35, PPP1R7, PPP2R2A, PPP3CB, PPP4R3A, PRCP, PRDM1, PRDM2, PRDX1, PRDX3, PRDX4, PRDX5, PRELID1, PRF1, PRKAG2, PRKCQ, PRP4K, PRPF38B, PRPF39, PRPS2, PRR13, PRR5, PRR5L, PRRC2C, PRTN3, PSAP, PSENEN, PSMA5, PSMB1, PSMB10, PSMB6, PSMC4, PSMC5, PSMD12, PSMD13, PSMD14, PSMD2, PSMD4, PSMD8, PSME1, PSME2, PSME4, PTAR1, PTCD3, PTGER2, PTMS, PTOV1, PTP4A2, PTPA, PTPN18, PTPN9, PTPRCAP, PTTG1, PWP2, PYCARD, QRICH1, R3HDM2, RAB11FIP4, RAB21, RAB27A, RAB29, RAB30, RAB37, RAB8B, RABGGTB, RAC2, RAE1, RAF1, RALB, RALY, RANBP2, RANBP3, RANGAP1, RAPGEF6, RASGRP2, RASSF3, RB1, RB1CC1, RBBP6, RBBP7, RBCK1, RBM12, RBM22, RBM23, RBM25, RBM26, RBM27, RBM33, RBM34, RBM38, RBM39, RBM5, RBMX, RCE1, REEP5, RELA, RERE, REV1, REXO1, RFC1, RFNG, RGCC, RGS19, RGS3, RHOA, RHOB, RHOC, RHOH, RHOT1, RHOT2, RMP64, RNASEH2B, RNASEK, RNF125, RNF126, RNF138, RNF166, RNF167, RNF181, RNF216, RNF25, RNF4, RNF44, RNMT, RNPEP, ROCK1, RORA, RPA1, RPAIN, RPL7L1, RPN1, RPN2, RPS27L, RPS6KA1, RPS6KB1, RRAGC, RRAS, RRM2, RRN3, RSAD2, RSBN1, RSF1, RSL1D1, RSRC2, RTN3, RUVBL1, RWDD4, RYK, S100A10, S100A11, S100A4, S100A6, S1PR1, SAFB2, SAMD3, SAMD9L, SAMHD1, SAMSN1, SAP30BP, SAR1A, SARAF, SART3, SATB1, SBNO2, SC5D, SCAF1, SCAF4, SCML4, SCP2, SDCBP, SDF2L1, SDHC, SEC11A, SEC11C, SEC13, SEC14L2, SEC24B, SEC31A, SEC61A1, SEC61G, SECISBP2, SECISBP2L, SELENOO, SEMA4D, SEPTIN1, SERINC1, SERINC5, SERPINB6, SESN1, SESN3, SET, SETD1A, SETD1B, SETD2, SETD3, SF1, SF3A1, SFI1, SFPQ, SFSWAP, SFXN1, SGSH, SGSM2, SGTB, SH2D3A, SH3BGRL, SH3BGRL3, SHFL, SHISA5, SHKBP1, SHMT2, SIGMAR1, SIK1, SIK3, SIN3A, SIN3B, SINHCAF, SIRAL2, SIRT1, SIRT2, SIRT7, SKA2, SKI, SLA, SLAMF6, SLAMF7, SLC12A6, SLC20A1, SLC25A11, SLC25A20, SLC25A28, SLC25A36, SLC25A37, SLC25A45, SLC25A46, SLC2A3, SLC35A4, SLC35B2, SLC38A10, SLC38A2, SLC39A1, SLC5A6, SLC66A3, SLC7A6, SLC8B1, SLU7, SMAD4, SMAD7, SMCR8, SMG6, SMIM30, SMIM7, SMNDC1, SMPD4, SMS, SMYD5, SNAPIN, SNRK, SNRNP25, SNRNP70, SNRPA1, SNRPN, SNX17, SNX3, SON, SP100, SP110, SP140, SPATA13, SPATS2L, SPCS1, SPCS2, SPEN, SPG21, SPN, SPNS1, SPOCK2, SPON2, SPPL2B, SPTBN1, SPTLC2, SQOR, SQSTM1, SRCAP, SREBF1, SREK1, SRF, SRM, SRP68, SRRM1, SRRM2, SRRT, SRSF11, SRSF2, SRSF6, SRSF7, SSBP2, SSR3, SSRP1, STARD3NL, STAT1, STAT3, STK10, STK4, STMN1, STMN3, STOM, STOML2, STRADA, STRADB, STT3A, SUCLG1, SUN1, SUPT7L, SUPV3L1, TADA3, TAF12, TAF1D, TALDO1, TAMALIN, TARDBP, TBC1D1, TBC1D10A, TBC1D15, TBC1D2B, TBCA, TBCB, TCEA1, TCERG1, TCF20, TCP11L2, TECPR1, TENT4B, TESC, TEX264, TFDP1, TFG, TFIP11, TGFBR2, TGIF1, TGIF2, THAP5, THAP7, THOC7, THRA, THRAP3, THUMPD1, THUMPD3, TIAM1, TIGIT, TIMM10B, TIMMDC1, TLE3, TLE4, TLK1, TLK2, TLN1, TM7SF3, TMC8, TMED10, TMED2, TMED3, TMED9, TMEM106C, TMEM126B, TMEM131L, TMEM138, TMEM147, TMEM214, TMEM230, TMEM245, TMEM258, TMEM259, TMEM63A, TMF1, TMOD3, TMSB4X, TMX1, TNFRSF10B, TNFRSF25, TNFSF10, TNIK, TNK2, TNRC18, TOE1, TOMM70, TOR1AIP1, TOR2A, TOR3A, TP53BP2, TPCN1, TPM3, TPP1, TPST2, TRABD, TRABD2A, TRADD, TRAF1, TRAFD1, TRAPPC1, TRAPPC14, TRAPPC3, TRERF1, TREX1, TRIM13, TRIM14, TRIM25, TRIM69, TRIP4, TRMO, TRMT1, TRMU, TSHZ1, TSPAN17, TTC1, TTC3, TTC38, TUBA1B, TUBA4A, TUBGCP6, TUG1, TUT4, TXK, TXN, TXNDC12, TXNDC15, TXNDC5, TYMP, U2AF1L4, U2SURP, UBA3, UBE2B, UBE2H, UBE2J1, UBE2L3, UBE2L6, UBE2O, UBE2V2, UBE3A, UBL5, UBR7, UCHL5, UHRF2, UNC93B1, UNK, UPF1, UQCR10, UQCRC1, UQCRH, USB1, USF1, USP11, USP15, USP16, USP18, USP19, USP20, USP22, USP3, USP34, USP36, USP47, USP7, UTRN, UXS1, VAMP1, VAMP5, VAMP8, VASP, VDAC3, VIRMA, VPS26B, VPS26C, VPS37B, VPS4B, VTI1A, WARS1, WBP1, WBP11, WBP1L, WDR1, WDR20, WDR33, WDR43, WDR48, WDR74, WDR82, WHAMM, WTAP, WWP1, XAB2, XAF1, XPOT, XRCC5, YARS1, YIF1A, YIF1B, YIPF1, YJU2, YJU2B, YLPM1, YPEL3, YPEL5, YTHDF1, YWHAH, YWHAQ, ZBED5, ZBP1, ZBTB17, ZBTB18, ZBTB25, ZBTB35, ZBTB7A, ZC3H12D, ZC3H7A, ZFYVE27, ZMAT5, ZMIZ2, ZMYM2, ZNF160, ZNF217, ZNF263, ZNF274, ZNF276, ZNF3, ZNF316, ZNF317, ZNF331, ZNF362, ZNF395, ZNF506, ZNF548, ZNF644, ZNF687, ZNF830, ZNFX1, ZRANB1, ZSCAN18, ZSCAN25, ZXDC, ZZEF1
